Paper: PMC11719857
Gene lists read by software from the paper's tables and supplementary files (Rummagene). Names were converted to human gene symbols, whatever the organism studied; row order is not kept.

Column: mmc2.xlsx-New-Table_S1_Overview_of_IFC_results
Genes (15): NDUFS7, MT-ATP6, SDHA, SERAC1, ACAD9, TWNK, COX20, NDUFS4, MRPL44, POLG, SCO2, MT-ND3, SURF1, NDUFB11, TIMMDC1
